Gene lists read by software from the paper's tables and supplementary files (Rummagene). Names were converted to human gene symbols, whatever the organism studied; row order is not kept.

Genes (6): CCR4, CD274, PCSK9, IL6R, CTLA4, CD52
Column: CTS-17-e13676-s002.docx-0-Target
Caption: of which included other parallel time‐dependent components such as empirical or mechanistic models (Table **S2**)  Table S2  Click here for additional data file

Paper: PMC10766027
